Paper: PMC9238409
Gene lists read by software from the paper's tables and supplementary files (Rummagene). Names were converted to human gene symbols, whatever the organism studied; row order is not kept.

Column: Table_1.xlsx-Sheet1-gene
Caption: (SPE) chemistry. The DNA sequencing includes all coding exons of the 275 genes (see **Figure S1 in Supplement**)  Click here for additional data file
Genes (269): TERT, CIC, RIT1, CSF1R, DNM2, ARID1A, CBLB, ALK, POLE, SMAD4, MAPK1, AR, RET, NSD2, INHBA, XRCC3, SMO, ACVR1B, RHOA, BCORL1, RB1, SUZ12, GNA11, CALR, PIM1, NF2, RNF43, MYCL, ATR, FH, MYCN, CDKN2B, CXCR4, MAP3K14, NTRK1, PAX5, ERBB2, BRIP1, TCF3, SMC3, PIK3R2, RAD51, GEN1, CCND3, KMT2D, EPAS1, SETBP1, PMS1, CDK6, CARD11, TSHR, PRSS1, MUTYH, AKT3, CEBPA, SETD2, TAL1, CDC73, ARAF, ESR1, SPOP, SMAD2, TENT5C, AKT1, IDH2, NKX2-1, MDM4, MET, CDKN2C, JAK1, TMED1, MYC, RHEB, SMARCA4, SMC1A, TET2, GATA1, APC, BAP1, GALNT12, GATA2, VHL, STK11, JAK2, EPHA5, IKZF1, PIK3R1, PIK3CA, PTEN, MAP2K2, CTNNB1, ZNF217, TSC2, HOXB13, IL7R, BCL2L1, FANCE, BCL6, FGFR3, FAS, PDGFRA, AXIN2, WT1, MEF2B, FBXW7, GRIN2A, FLCN, CBLC, SOX9, CHEK2, CUX1, KDM5C, PRKAR1A, RAF1, FLT3, ATRX, SDHB, JAK3, NOTCH3, EED, NOTCH1, BLM, FGFR2, MYD88, NTRK2, STAT3, CD79A, HGF, MAP3K1, TNFAIP3, BTK, BRAF, U2AF2, MEN1, DAXX, NOTCH2, RAC1, CHEK1, DICER1, MCL1, EGLN1, ERBB4, NFE2L2, PPP2R1A, PPM1D, B2M, SUFU, PAK3, MRE11, EPHA3, NTRK3, FANCF, KEAP1, FGF4, MTOR, FGFR1, RUNX1, IKZF3, LRP1B, ASXL1, EP300, GREM1, CTCF, ERBB3, TGFBR2, IGF1R, KMT2C, CDH1, AURKA, BCOR, CYLD, ABL1, FOXL2, KDR, FANCD2, CBL, MAP2K1, FUBP1, KMT2B, NPM1, CDK12, FGF6, FANCA, SOCS1, HRAS, DDR2, CREBBP, NF1, MSH6, CTNNA1, MLH1, AURKC, GNAS, WDR20, EXO1, ARID1B, AMER1, KMT2A, PRDM1, TSC1, MPL, NSD1, CSF3R, KAT6A, AKT2, AURKB, BIRC3, BRCA1, BCR, NFKBIA, CCNE1, ETV6, PDGFRB, FANCC, BRCA2, CDK4, HNF1A, ERG, ARID2, IDH1, POLD1, MDM2, PHF6, TP53, MAP2K4, FGFR4, MITF, AXIN1, ID3, STAG2, FANCG, IRF4, XRCC2, CCND1, SMARCB1, CDKN2A, PMS2, XPO1, ROS1, PTCH1, SF3B1, SRC, TRAF3, KIT, RAD21, PLCG1, GATA3, KDM6A, NRAS, GNAQ, MSH2, BCL2, PALB2, FLT4, CD274, KRAS, PBRM1, ZRSR2, PTPN11, CRLF2, CD79B, RAD50, MED12, DOT1L, EZH2, EGFR, DNMT3A, PRKDC, ATM
